Gene lists read by software from the paper's tables and supplementary files (Rummagene). Names were converted to human gene symbols, whatever the organism studied; row order is not kept.

Genes (13): CD8B CD86 IL10 CD8A CD68 CD79A CD2 CD3D IRF5 CD80 CD3E CD19 CCL2
Column: fonc-13-1181537.pdf-3-Gene_marker

Genes (28): BATF IL21 ID2 BCL6 CCR3 VSIG4 MRC1 GATA3 KLRD1 CD209 STAT5A CD244 STAT5B IL13 CD163 STAT1 CD14 STAT4 CCR8 NCR1 FOXP3 CLEC10A ITGB2 FCGR1A STAT3 CD1C BTLA CCR7
Column: fonc-13-1181537.pdf-5-Unnamed_2

Paper: PMC10300562
